Paper: PMC11299082
Gene lists read by software from the paper's tables and supplementary files (Rummagene). Names were converted to human gene symbols, whatever the organism studied; row order is not kept.

Column: rcmb.2023-0451OC.nxml-Table_2-Cytokine
Genes (13): CCL2 CCL5 CXCL10 EGF IL10 IL17A IL18 IL2 IL4 IL5 IL6 TNF VEGFA
